Gene lists read by software from the paper's tables and supplementary files (Rummagene). Names were converted to human gene symbols, whatever the organism studied; row order is not kept.

Genes (7): ARHGAP9, DDIT4, H4C8, HK2, PFKFB4, RELN, STC1
Column: 12886_2020_Article_1348.nxml--Gene_ID; 12886_2020_Article_1348.nxml--Gene_symbol; 12886_2020_1348_MOESM2_ESM.xlsx-Table_S2-Table_S2_The_target_sequence_for_short_interfering_RNA
Caption: of 7 candidate DEGs, including ARHGAP9, HIST1H4H, RELN, DDIT4, HK2, STC1 and PFKFB4 (Table **3**)  The 7 genes selected from DEGs with criteriaHIST1H4HRELNARHGAP9DDIT4HK2STC1PFKFB4

Genes (8): ARHGAP9, DDIT4, GAPDH, H4C8, HK2, PFKFB4, RELN, STC1
Column: 12886_2020_1348_MOESM1_ESM.xlsx-Table_S1-Table_S1_Primers_of_selected_DEGs_for_real_time_QRT-PCR
Caption: used to determine relative expression levels with the GAPDH gene as an internal control [2**1**]  Additional file 1: Table S1. Primers of selected DEGs for real time QRT-PCR

Genes (454): ABCB6, ACSS1, ADAMTS2, ADAMTS7, ADAMTSL2, ADCY2, ADGRB1, ADM, ADORA2B, ADRA2A, AHNAK, AK4, AKR1E2, ALCAM, ALDOC, ALK, AMPH, ANGPTL4, ANKRD33, ANKRD37, ANKRD6, ANXA2, ARFGEF3, ARHGAP29, ARHGAP9, ARHGEF37, ARLN, ARSI, ATF3, ATP2B2, B3GALT1, B3GNT4, B4GALT1, BACE2, BAIAP3, BASP1, BCAT1, BCL3, BDKRB1, BEGAIN, BEST4, BHLHE23, BHLHE40, BHLHE41, BICC1, BIRC7, BLVRB, BMP7, BNIP3, BTNL9, C1QL1, C1QTNF12, C22orf23, C3orf70, CA4, CA7, CABP1, CABP7, CACNA1C, CACNA1I, CACNB4, CACNG4, CAMK1D, CAMK2N2, CAPN5, CAST, CCDC191, CCDC33, CCND1, CD58, CD82, CDC42BPG, CDC42EP1, CDH18, CDH22, CDHR5, CDKN1C, CEMIP2, CFAP96, CGB7, CGNL1, CHAC1, CHODL, CHRD, CHRM3, CHRNA1, CHRNA9, CLDN6, CNTN2, COL16A1, COL17A1, COL5A1, COL5A3, COL6A2, COLEC12, CORO6, COX4I2, COX6B2, CPNE5, CPNE9, CRACDL, CRHR1, CRLF1, CXCL16, CXCR4, CYBRD1, DAB1, DBH, DCLK3, DDAH1, DDIT4, DDIT4L, DGCR6, DIRAS2, DLEU7, DLL1, DLX2, DOC2B, DOCK11, DRD2, DRD4, DSP, DUOX2, DUSP4, DUSP9, DUX4, EFNA3, EFNB1, EFNB2, EGLN1, ELAPOR2, ELF3, ELN, EPAS1, EPB41L1, EPHA3, EPHB6, EPPK1, ERBB4, ESPN, EVA1B, F11R, F2RL1, FAM162A, FAM163B, FAM167A, FAXDC2, FBN1, FBN3, FBXO2, FGD3, FGF11, FKBP1B, FN1, FOXC1, FOXF1, FOXO1, FOXQ1, FRRS1, FRRS1L, GABBR2, GABRD, GADD45A, GALNT12, GALNT14, GALNT18, GAS7, GATA2, GATA6, GBE1, GDF15, GLCCI1, GMPR, GNGT1, GPR160, GPR27, GPR37, GPRC5C, GREM1, GRIK4, GRIN2C, GRIP1, GRIP2, GRM4, GSG1L2, GSN, GUCA1A, H2BC18, H4C8, HDAC7, HES2, HILPDA, HK2, HMGCL, HMOX1, HOXA9, HSPA6, HTR6, ID4, IGFBPL1, IGSF3, IGSF8, IL13RA1, IL1RAP, INS-IGF2, INSYN2A, IQCN, ISLR2, ITGA6, ITGA8, ITGB1BP2, ITPR3, JAKMIP3, JUN, KAZALD1, KCNH1, KCNH8, KCNIP4, KCNJ8, KCNMA1, KCNQ1, KCTD16, KCTD17, KDM3A, KIF5C, KLF2, LARP6, LBH, LBX1, LCN9, LDLRAD4, LDLRAP1, LHFPL6, LHPP, LHX4, LIN7A, LITAF, LMOD2, LOX, LRP1, LRRC10B, LRRC17, LTBP1, MAF, MAGED1, MAMLD1, MAP2, MAPK4, MAPT, MDGA2, MFAP2, MGAT4A, MNMIP1, MYO1B, MYO1D, MYO3B, MYOG, MYOM2, NAGS, NAV2, NDRG1, NECTIN4, NEFL, NEFM, NEGR1, NELL2, NEUROD4, NGFR, NIBAN1, NOTCH2, NOTCH3, NPNT, NR2F1, NR3C2, NRG1, NRG3, NRN1, NTN4, NTNG2, NUDT18, NXPH3, OBSL1, OCLN, OSTF1, OTOF, P2RX2, P2RY1, P4HA1, P4HA2, PAM, PAQR5, PCDH8, PCDH9, PCGF5, PCSK2, PDE2A, PDK1, PDK3, PDLIM2, PEX11A, PFKFB3, PFKFB4, PGAP4, PGK1, PGM1, PGM5, PHLDA2, PKIA, PKP2, PLD4, PLEKHA2, PLEKHG3, PLEKHG4B, PLK2, PLOD2, PLPP4, PLPPR1, PLXNA4, POFUT4, POPDC1, POPDC3, POU4F2, PPFIA4, PPFIBP1, PPP1R1B, PPP1R3C, PPP1R3D, PPP2R2C, PPP2R5B, PRODH, PRR5, PTCHD4, PTGFR, PTPN3, PTPN6, PTPRH, PXN, PYGL, RAB17, RAB20, RAMP1, RAPGEF4, RARB, RAX, RBM20, RELN, RET, RGS11, RGS16, RGS6, RGS8, RHOB, RIMKLB, RTN1, RUNDC3B, RUNX3, RYR2, SACK1F, SARDH, SCN4B, SDC1, SDCBP, SEC14L5, SEPTIN6, SERPINE2, SETBP1, SFRP5, SGK1, SH3BGRL, SH3RF3, SHISA7, SIPA1L1, SKOR1, SLC1A1, SLC1A6, SLC2A1, SLC2A3, SLC37A2, SLC39A8, SLC44A5, SLC4A3, SLC7A11, SLIT1, SMCO4, SMIM10, SNCB, SOCS3, SORBS2, SOWAHA, SOX13, SPRY1, SPTB, SRPK3, SRPX2, STC1, STC2, STEAP2, SULF2, SVIL, SYDE1, SYDE2, SYN3, SYNDIG1L, SYT17, SYT2, SYT6, TBR1, TFCP2L1, THRB, TIPE3, TJP2, TMCC3, TMEM102, TMEM119, TMEM132E, TMEM163, TMEM200A, TMEM37, TMEM45A, TMEM65, TMEM74B, TNFAIP2, TNFRSF19, TNIP1, TP53INP1, TRAF3IP2, TRIB3, TRIM36, TRIM7, TRIM9, TRIOBP, TSHZ3, TTC39A, TTN, TUBA8, UBE2E2, UBE2QL1, UROC1, VEGFA, VIM, VSIR, VSTM2L, WNT3A, WSB1, WT1, ZDHHC23, ZFHX4, ZMYND10, ZNF217, ZNF222, ZNF296, ZNF385C, ZNF404, ZNF805
Column: 12886_2020_1348_MOESM3_ESM.xlsx-Table_S3-Table_S3_A_total_of_57_downregulated_and_467_upregulated_genes_in_Y79_EDR_as_compared_to_parental_Y79_cell_line
Caption: Most of the genes in the Y79 and Y79/EDR cDNA libraries, representing 82.46 and 8**3**  Additional file 3: Table S3. A total of 57 downregulated and 467 upregulated genes in Y79/EDR as compared to parental Y79 cell line. Note: Bold, 20 downregulated and 20 upregulated genes with top log2FC

Genes (456): ABCB6, ACSS1, ADAMTS2, ADAMTS7, ADAMTSL2, ADCY2, ADGRB1, ADM, ADORA2B, ADRA2A, AHNAK, AK4, AKR1E2, ALCAM, ALDOC, ALK, AMPH, ANGPTL4, ANKRD33, ANKRD37, ANKRD6, ANXA2, ARFGEF3, ARHGAP29, ARHGAP9, ARHGEF37, ARLN, ARSI, ATF3, ATP2B2, B3GALT1, B3GNT4, B4GALT1, BACE2, BAIAP3, BASP1, BCAT1, BCL3, BDKRB1, BEGAIN, BEST4, BHLHE23, BHLHE40, BHLHE41, BICC1, BIRC7, BLVRB, BMP7, BNIP3, BTBD8, BTNL9, C1QL1, C1QTNF12, C22orf23, C3orf70, CA4, CA7, CABP1, CABP7, CACNA1C, CACNA1I, CACNB4, CACNG4, CAMK1D, CAMK2N2, CAPN5, CAST, CCDC191, CCDC33, CCND1, CD58, CD82, CDC42BPG, CDC42EP1, CDH18, CDH22, CDHR5, CDKN1C, CEMIP2, CFAP96, CGB7, CGNL1, CHAC1, CHODL, CHRD, CHRM3, CHRNA1, CHRNA9, CLDN6, CNTN2, COL16A1, COL17A1, COL5A1, COL5A3, COL6A2, COLEC12, CORO6, COX4I2, COX6B2, CPNE5, CPNE9, CRACDL, CRHR1, CRLF1, CXCL16, CXCR4, CYBRD1, DAB1, DBH, DCLK3, DDAH1, DDIT4, DDIT4L, DGCR6, DIRAS2, DLEU7, DLL1, DLX2, DOC2B, DOCK11, DRD2, DRD4, DSP, DUOX2, DUSP4, DUSP9, DUX4, EFNA3, EFNB1, EFNB2, EGLN1, ELAPOR2, ELF3, ELN, EPAS1, EPB41L1, EPHA3, EPHB6, EPPK1, ERBB4, ESPN, EVA1B, F11R, F2RL1, FAM162A, FAM163B, FAM167A, FAXDC2, FBN1, FBN3, FBXO2, FGD3, FGF11, FKBP1B, FN1, FOXC1, FOXF1, FOXO1, FOXQ1, FRRS1, FRRS1L, GABBR2, GABRD, GADD45A, GALNT12, GALNT14, GALNT18, GAS7, GATA2, GATA6, GBE1, GDF15, GLCCI1, GMPR, GNGT1, GPR160, GPR27, GPR37, GPRC5C, GREM1, GRIK4, GRIN2C, GRIP1, GRIP2, GRM4, GSN, GUCA1A, H2BC18, H4C8, HDAC7, HES2, HILPDA, HK2, HMGCL, HMOX1, HOXA9, HSPA6, HTR6, ID4, IGFBPL1, IGSF3, IGSF8, IL13RA1, IL1RAP, INS-IGF2, INSYN2A, IQCN, ISLR2, ITGA6, ITGA8, ITGB1BP2, ITPR3, JAKMIP3, JUN, KAZALD1, KCNH1, KCNH8, KCNIP4, KCNJ8, KCNMA1, KCNQ1, KCTD16, KCTD17, KDM3A, KIF5C, KLF2, LARP6, LBH, LBX1, LCN9, LDLRAD4, LDLRAP1, LHFPL6, LHPP, LHX4, LIN7A, LITAF, LMOD2, LOX, LRP1, LRRC10B, LRRC17, LTBP1, MAF, MAGED1, MAMLD1, MAP2, MAPK4, MAPT, MDGA2, MFAP2, MGAT4A, MNMIP1, MT-CYB, MT-ND1, MT-ND2, MT-ND3, MYO1B, MYO1D, MYO3B, MYOG, MYOM2, NAGS, NAV2, NDRG1, NECTIN4, NEFL, NEFM, NEGR1, NELL2, NEUROD4, NGFR, NIBAN1, NOTCH2, NOTCH3, NPNT, NR2F1, NR3C2, NRG1, NRG3, NRN1, NTN4, NTNG2, NUDT18, NXPH3, OBSL1, OCLN, OSTF1, OTOF, P2RX2, P2RY1, P4HA1, P4HA2, PAM, PAQR5, PCDH8, PCDH9, PCGF5, PCSK2, PDE2A, PDK1, PDK3, PDLIM2, PEX11A, PFKFB3, PFKFB4, PGAP4, PGK1, PGM1, PGM5, PHLDA2, PKIA, PKP2, PLD4, PLEKHA2, PLEKHG3, PLEKHG4B, PLK2, PLOD2, PLPP4, PLXNA4, POFUT4, POPDC1, POPDC3, POU4F2, PPFIA4, PPFIBP1, PPP1R1B, PPP1R3C, PPP1R3D, PPP2R2C, PPP2R5B, PRODH, PRR5, PTCHD4, PTGFR, PTPN3, PTPN6, PTPRH, PXN, PYGL, RAB17, RAB20, RAMP1, RAPGEF4, RARB, RAX, RBM20, RELN, RET, RGS11, RGS16, RGS6, RGS8, RHOB, RIMKLB, RTN1, RUNDC3B, RUNX3, RYR2, SACK1F, SARDH, SCN4B, SDC1, SDCBP, SEC14L5, SERPINE2, SETBP1, SFRP5, SGK1, SH3BGRL, SH3RF3, SHISA7, SIPA1L1, SKOR1, SLC1A1, SLC1A6, SLC2A1, SLC2A3, SLC37A2, SLC39A8, SLC44A5, SLC4A3, SLC7A11, SLIT1, SMCO4, SMIM10, SNCB, SOCS3, SORBS2, SOWAHA, SOX13, SPRY1, SPTB, SRPK3, SRPX2, STC1, STC2, STEAP2, SULF2, SVIL, SYDE1, SYDE2, SYN3, SYNDIG1L, SYT17, SYT2, SYT6, TBR1, TFCP2L1, THRB, TIPE3, TJP2, TMCC3, TMEM102, TMEM119, TMEM132E, TMEM163, TMEM200A, TMEM37, TMEM45A, TMEM65, TMEM74B, TNFAIP2, TNFRSF19, TNIP1, TP53INP1, TRAF3IP2, TRIB3, TRIM36, TRIM7, TRIM9, TRIOBP, TSHZ3, TTC39A, TTN, TUBA8, UBE2E2, UBE2QL1, UROC1, VEGFA, VIM, VSIR, VSTM2L, WNT3A, WSB1, WT1, ZDHHC23, ZFHX4, ZMYND10, ZNF217, ZNF222, ZNF296, ZNF385C, ZNF404, ZNF805
Column: 12886_2020_1348_MOESM3_ESM.xlsx-Table_S3-Unnamed_1

Paper: PMC7060629
